Paper: PMC6833942
Source: Rummagene, which extracts columns of genes from supplementary tables. Genes are given as human symbols even where the study used another organism, and not in the table's order.

Column: v1.xml-Table_3-This_Study
Genes (10): ACVR1B, BPTF, BTNL2, CLPTM1L, FOXP4, GPC5, HLA-DPB1, TERT, TP63, VTI1A
